Paper: PMC13634412
Gene lists read by software from the paper's tables and supplementary files (Rummagene). Names were converted to human gene symbols, whatever the organism studied; row order is not kept.

Column: mmc2.csv--gene_name
Genes (114): HBA1 LAG3 AP4B1 ZC3H12A FOS SYT8 DUSP1 HSPH1 POLGARF CD14 KCNS1 CHADL CLEC18C CLDN19 GPBAR1 HSPA1L JMJD6 PCDHGA1 WDR97 C22orf15 ABHD1 CASS4 CXCR4 APOF KCTD11 LRIT3 TULP2 VHLL DNAJB1 TBR1 AMIGO1 PPP1R15A TTLL9 COL8A2 PEAK3 EGR1 USPL1 LILRA6 LILRB3 MSANTD1 ABHD14A-ACY1 HSPA1A RASD1 CRYAB CIMIP2A PLGLB1 IFFO1 FOXD3 IL40 GARIN1A KLB EFCAB12 B3GALT4 RPL3L RBFOX3 FOXH1 NPIPB9 CABYR SERPINH1 HSPA6 GADD45G RFTN2 TENT5A AEBP1 EGR3 TLR9 IER5 LCT TMEM95 LRRN4CL GADD45B EGR2 MPIG6B C17orf67 GALNT9 DHH ANKRD40CL MAFB SPACDR SCAND3 DNAJB4 HBA2 HSPA1B SRSF12 TSPOAP1 LRTM3 DCAF4L1 NAALAD2 RNF225 CCDC106 FBLL1 ZFAND2A CHRNA3 DUSP2 TBX3 HRURF CCN1 FSD2 ASTL DNAJA4 SPMAP2L SLC15A3 FOSB SLC10A1 NR4A3 CXCL1 JUN BCL2L15 RFPL2 DCLRE1B SEMA4A RGS2 HSD17B13 NFKBIZ
